Paper: PMC9258588
Gene lists read by software from the paper's tables and supplementary files (Rummagene). Names were converted to human gene symbols, whatever the organism studied; row order is not kept.

Column: jkac124.nxml--Strain_name
Caption: listed in Table 1. The mutant strains made in this study are listed in **Table 2**  Mutant A. niger strains made in this studyNS1NS2NS3NS4NS5NS6NS7NS8NS9NS10NS11SJS111SJS112SJS113SJS114SJS150.1SJS150.2SJS150.3SJS151.1SJS151.2SJS151.3
Genes (10): BRAF, KRAS, LZTR1, MRAS, NRAS, PTPN11, RAF1, RIT1, SOS1, SOS2
